Paper: PMC11985444
Gene lists read by software from the paper's tables and supplementary files (Rummagene). Names were converted to human gene symbols, whatever the organism studied; row order is not kept.

Column: DataSheet1.xlsx-Sheet1-Gene_Abbreviation
Genes (89): ACP3, ACTG2, AGR2, APOBEC3B, APOD, ASPN, ATP1B1, AZGP1, C7, CA12, CDH1, CDH17, CEACAM5, CEACAM6, CHGA, CHI3L1, CLDN18, CLU, COL11A1, CPB1, CXCL14, CYP17A1, DLK1, EPCAM, ESR1, FABP1, FABP4, GATA3, GCG, GFAP, GJA1, GPM6B, GPX3, GREM1, HBB, ID4, IGFBP2, IGFBP7, ISL1, JCHAIN, KLK2, KLK3, KRT13, KRT14, KRT15, KRT19, KRT20, LGALS4, LUM, MGP, MMP1, MMP12, MMP3, MSMB, NKX3-1, NPTX2, NPY1R, PCDH7, PCP4, PEG3, PI15, PIGR, PLA2G2A, POSTN, PRRX1, PTGDS, PTN, RPS11, RPS4Y1, S100A2, S100A8, S100P, SCGB2A2, SERPINA3, SERPINB3, SFN, SFRP1, SFTPB, SLC3A1, SPINK1, SPP1, SST, SULT2A1, TACSTD2, TG, TH, TSPAN8, TYRP1, VEGFA
